Paper: PMC11333289
Source: Rummagene, which extracts columns of genes from supplementary tables. Genes are given as human symbols even where the study used another organism, and not in the table's order.

Column: 43587_2024_649_MOESM2_ESM.xlsx-Table_S3-Unnamed_17
Genes (236): ACAN, ADCY5, ADD2, ADRA2B, AFDN, AHNAK2, AIFM2, ALDH1A3, ALDH1L1, ALPL, ANKRD18B, ARHGAP28, ARHGAP39, ASAH2B, ASCL2, ASNS, ATRNL1, B3GALNT1, B4GALNT4, BAIAP3, BDNF, BOLL, C14orf132, C1QTNF12, C3orf70, CACNA1A, CAMTA1, CAV2, CBS, CD276, CDK14, CDKN2B, CELF6, CELSR3, CEP170B, CFAP46, CHD5, CHDH, CHFR, CHRM4, CLEC2L, CNR1, CNTFR, CPEB1, CPM, CPNE7, CRACDL, CRIP2, CTSL, CYB5R2, CYGB, CYP24A1, DEUP1, DKK3, DMRT1, DRD1, DRD4, EFHD1, EFNA5, EFS, EIF4E3, ENPP1, ENTREP2, EPB41L3, ESPN, ESRP1, FAM217B, FAM53A, FAXC, FBLL1, FBLN1, FBXL16, FNDC4, FOXC2, FOXI3, FRMD5, FST, FZD9, GBX1, GDF7, GFPT2, GHSR, GLT1D1, GPRC5B, GREB1L, GRIK3, GRIN2B, GRIN2C, GRM8, GSC2, GUCY1A2, HAP1, HOOK1, HOXC10, HS6ST3, IHH, IL20RA, INSYN1, IQSEC1, IRS4, KCNC3, KCND3, KCNJ5, KCNK13, KCNK9, KDR, KIF1A, KL, KLF11, L3MBTL1, LHX2, LINGO1, LMF1, LRIG3, LRRC24, LRRC56, MAP1LC3A, MMD2, MOCOS, MPPED1, MRAP2, MRAS, MSI1, MXI1, NBEA, NETO2, NICOL1, NIM1K, NMU, NOTO, NPAS2, NPTX1, NR3C2, NR5A2, NRN1, NXNL2, OSBP2, OSMR, OTOP1, OTOP2, OXTR, PAPLN, PCDHGA5, PCSK9, PDE4C, PDLIM3, PKDCC, PLAAT1, PLLP, PLPPR3, PNMA2, POU3F4, PPP1R1B, PRICKLE1, PRKCZ, PRMT8, PTCHD1, PTK2, PTPN18, PTPN5, RAP1GAP, RASGEF1A, RBM24, RBP4, RELN, RET, RHBDL1, RPP25, RRAD, RTKN, RUNDC3B, SCNN1G, SERP2, SFMBT1, SHC2, SHE, SHROOM2, SHTN1, SLC1A2, SLC22A15, SLC22A3, SLC24A4, SLC26A5, SLC30A3, SLC35D3, SLC47A1, SLC7A10, SLC9A3, SNCB, SNX9, SOX30, SPDYA, SPINT1, SPTBN4, SPX, ST7, STOX2, SUSD5, SV2C, SYBU, SYT14, SYT2, SYT6, TACC1, TACSTD2, TBL1Y, TBXT, TCERG1L, TEAD2, TERT, TFAP2C, TFPI2, TLCD5, TMEM171, TMEM178B, TPBG, TSPYL5, TTC22, TUBB3, TUBB6, TUNAR, TYMP, VSNL1, VSTM2L, WDR86, WIF1, WNK2, WNK3, WNT2B, WNT3, WNT9B, WSCD1, ZBTB8B, ZDBF2, ZNF232, ZNF532

Column: 43587_2024_649_MOESM2_ESM.xlsx-Table_S3-Unnamed_18
Genes (238): ACAN, ADCY5, ADD2, ADRA2B, AFDN, AHNAK2, AIFM2, ALDH1A3, ALDH1L1, ALPL, ANKRD18B, ARHGAP28, ARHGAP39, ASAH2B, ASCL2, ASNS, ATRNL1, B3GALNT1, B4GALNT4, BAIAP3, BDNF, BLACAT1, BOLL, C14orf132, C1QTNF12, C3orf70, CACNA1A, CAMTA1, CAV2, CBS, CD276, CDK14, CDKN2B, CELF6, CELSR3, CEP170B, CFAP46, CHD5, CHDH, CHFR, CHRM4, CLEC2L, CNR1, CNTFR, CPEB1, CPM, CPNE7, CRACDL, CRIP2, CTSL, CYB5R2, CYGB, CYP24A1, DEUP1, DKK3, DMRT1, DRD1, DRD4, EFHD1, EFNA5, EFS, EIF4E3, ENPP1, ENTREP2, EPB41L3, ESPN, ESRP1, FAM217B, FAM53A, FAXC, FBLL1, FBLN1, FBXL16, FNDC4, FOXC2, FOXI3, FRMD5, FST, FZD9, GBX1, GDF7, GFPT2, GHSR, GLT1D1, GPRC5B, GREB1L, GRIK3, GRIN2B, GRIN2C, GRM8, GSC2, GUCY1A2, HAP1, HOOK1, HOXC10, HS6ST3, IHH, IL20RA, INSYN1, IQSEC1, IRS4, KCNC3, KCND3, KCNJ5, KCNK13, KCNK9, KDR, KIF1A, KL, KLF11, L3MBTL1, LHX2, LINGO1, LMF1, LRIG3, LRRC24, LRRC56, MAP1LC3A, MMD2, MMP23B, MOCOS, MPPED1, MRAP2, MRAS, MSI1, MXI1, NBEA, NETO2, NICOL1, NIM1K, NMU, NOTO, NPAS2, NPTX1, NR3C2, NR5A2, NRN1, NXNL2, OSBP2, OSMR, OTOP1, OTOP2, OXTR, PAPLN, PCDHGA5, PCSK9, PDE4C, PDLIM3, PKDCC, PLAAT1, PLLP, PLPPR3, PNMA2, POU3F4, PPP1R1B, PRICKLE1, PRKCZ, PRMT8, PTCHD1, PTK2, PTPN18, PTPN5, RAP1GAP, RASGEF1A, RBM24, RBP4, RELN, RET, RHBDL1, RPP25, RRAD, RTKN, RUNDC3B, SCNN1G, SERP2, SFMBT1, SHC2, SHE, SHROOM2, SHTN1, SLC1A2, SLC22A15, SLC22A3, SLC24A4, SLC26A5, SLC30A3, SLC35D3, SLC47A1, SLC7A10, SLC9A3, SNCB, SNX9, SOX30, SPDYA, SPINT1, SPTBN4, SPX, ST7, STOX2, SUSD5, SV2C, SYBU, SYT14, SYT2, SYT6, TACC1, TACSTD2, TBL1Y, TBXT, TCERG1L, TEAD2, TERT, TFAP2C, TFPI2, TLCD5, TMEM171, TMEM178B, TPBG, TSPYL5, TTC22, TUBB3, TUBB6, TUNAR, TYMP, VSNL1, VSTM2L, WDR86, WIF1, WNK2, WNK3, WNT2B, WNT3, WNT9B, WSCD1, ZBTB8B, ZDBF2, ZNF232, ZNF532
